Paper: PMC12058140
Source: Rummagene, which extracts columns of genes from supplementary tables. Genes are given as human symbols even where the study used another organism, and not in the table's order.

Column: pone.0322106.s001.xlsx-Cytotoxicity_Lipase_Nagasi-Unnamed_1; pone.0322106.s001.xlsx-Cytotoxicity_Lipase_Nagasi-Unnamed_8; pone.0322106.s001.xlsx-Cytotoxicity_Lipase_T-Unnamed_1; pone.0322106.s001.xlsx-Cytotoxicity_Lipase_T-Unnamed_7; pone.0322106.s001.xlsx-Cytotoxicity_Lipase_Nagasi_IM-Unnamed_1; and 3 more
Genes (6): C5, C4A, C7, C2, C6, C3
